Paper: PMC8664085
Gene lists read by software from the paper's tables and supplementary files (Rummagene). Names were converted to human gene symbols, whatever the organism studied; row order is not kept.

Column: v1.xml-Table_1-Locus; v1.xml-Table_2-Locus; v1.xml-Table_3-Locus; v1.xml-Table_4-Locus
Genes (5): ABCA1, SIDT2, LIPC, CETP, STAG1
